Paper: PMC11661590
Gene lists read by software from the paper's tables and supplementary files (Rummagene). Names were converted to human gene symbols, whatever the organism studied; row order is not kept.

Column: pone.0310210.s003.xlsx-Sheet1-S2_Table_Protein-Protein_Interaction_PPI_network_relationships
Genes (37): ABCB1 ADRA2B AKT1 ALB APH1A ATP1A2 ATP1A3 CA2 CDK1 CNR2 CYP2D6 DHFR DNMT1 DRD1 DRD2 FGA FGB FGG GABRA4 GABRA5 GABRA6 GABRB3 GABRG2 GABRG3 GABRP GABRQ HPSE HSP90AA1 LGALS4 NCSTN POLA1 PTPN2 ROCK1 SCN1A TNF TOP1 VEGFA

Column: pone.0310210.s003.xlsx-Sheet1-Unnamed_1
Genes (40): ABCB1 ADK ADRA2B AKT1 ALB APH1B ATP1A1 ATP1A3 CA2 CDK1 CNR2 CYP2D6 DNMT1 DRD2 FGA FGB FGG GABRA1 GABRA4 GABRA5 GABRA6 GABRB3 GABRG3 GABRP GABRQ HPSE HSP90AA1 HTR6 IL2 LGALS3 LGALS4 NCSTN POLA1 POLB PTPN2 SCN1A SLCO1B1 SLCO1B3 TOP1 VEGFA

Column: pone.0310210.s004.xlsx-Sheet1-Unnamed_1
Genes (47): ABCB1 ADK ADRA2B AKT1 ALB APH1A APH1B ATP1A1 ATP1A2 ATP1A3 CA2 CDK1 CNR2 CYP2D6 DHFR DNMT1 DRD1 DRD2 FGA FGB FGG GABRA1 GABRA4 GABRA5 GABRA6 GABRB3 GABRG2 GABRG3 GABRP GABRQ HPSE HSP90AA1 HTR6 IL2 LGALS3 LGALS4 NCSTN POLA1 POLB PTPN2 ROCK1 SCN1A SLCO1B1 SLCO1B3 TNF TOP1 VEGFA

Column: pone.0310210.s005.xlsx-Sheet1-Unnamed_1
Genes (25): ABCB1 ADRA2B AKT1 ATP1A1 ATP1A2 ATP1A3 CA2 CNR2 DRD1 DRD2 GABRA1 GABRA4 GABRA5 GABRA6 GABRB3 GABRG2 GABRG3 GABRP GABRQ GRIK1 HTR2C HTR6 ROCK1 SLCO1B1 SLCO1B3
